Paper: PMC7655587
Source: Rummagene, which extracts columns of genes from supplementary tables. Genes are given as human symbols even where the study used another organism, and not in the table's order.

Column: 10072_2020_Article_4600.nxml--Gene
Caption: OR “infantile spasm syndrome”: the main results of this search are listed in Table **1**  list of the most frequent genes associated to ISSARXCDKL5PAFAH1B1/LIS1DCXTUBA1ASTXBP1KCNQ2SPTANMAGI2GRIN2AFOXG1NSD1NEDD4CALN1WDR45SLC1A4RARS2UBA5IARS2PHACTR1ATP2A2CD99L2CLCN6CYFIP1CYFIP2GNB1GPT2HUWE1KMT2DMYO18ANOS3RYR1RYR2RYR3TAF1TECTAPURA
Genes (35): HUWE1 PURA MAGI2 CYFIP1 PHACTR1 DCX KCNQ2 STXBP1 RYR3 CYFIP2 UBA5 KMT2D IARS2 RARS2 TAF1 CD99L2 GPT2 ATP2A2 ARX FOXG1 CDKL5 WDR45 NEDD4 NOS3 SLC1A4 RYR1 TUBA1A GRIN2A CLCN6 MYO18A CALN1 NSD1 RYR2 TECTA GNB1
